Paper: PMC12721125 (part 90 of 164)
Source: Rummagene, which extracts columns of genes from supplementary tables. Genes are given as human symbols even where the study used another organism, and not in the table's order.

Column: peerj-13-20467-s006.xlsx-c5_go_v2023_2_Hs_symbols-Unnamed_286
Genes (605): TMX4, RAN, ITGB2, RAB3A, SERPINB8, CNP, GDF9, TUBB, VPS13C, LIMS2, NUMB, TMBIM1, NPRL2, ITGB1BP1, CPTP, GMPS, SPDYA, SYT1, PTK2B, CD86, CNTN6, GRIN2B, FAU, EEF1AKMT4-ECE2, CERS3, ETV1, NUCB2, MID1, TXN, EFHC2, TOR2A, METTL21C, CMTM2, SEC23IP, MT-ND1, FOXG1, POU4F2, SASH1, SAMD4A, KMT5C, USP51, SLC26A3, IRGM, EIF4G1, LMLN, PACSIN3, PRKD1, MRPS7, STC2, HSPA9, NPNT, ITGA7, SLMAP, MAPK14, GRPEL1, CHEK2, PLAU, PITX1, LIME1, PCNA, PIEZO1, HTR2A, UNC13A, HSP90AA1, CHRAC1, KCNE4, CYP4A22, P4HB, CNTNAP2, PLXND1, MYO18A, SMAD3, EARS2, PHF10, PLCB1, STK24, SLC7A5, NUDT19, NUP43, NFATC1, CTNNA2, EDNRA, MDFI, EGF, HOXB13, GLRX2, PKN1, GPER1, PIK3R6, SLC17A7, PTPN6, H4C14, SLC12A2, SLC24A3, RBM24, ROCK1, ESR1, FBXO10, FBXW4, CSNK2A1, FOXO1, F2RL2, GCDH, PDX1, TLR9, SRD5A1, ITGAM, ZFPM1, KREMEN1, EIF4G3, DLAT, FANCA, UBXN6, FOXQ1, GALNS, TBPL1, NOP9, JMJD6, PDLIM4, RIPOR2, MTIF2, XRCC2, DMD, MRGPRE, HELQ, MFSD2B, LETMD1, TRIM71, DYNC1H1, KAT14, DEUP1, PIH1D1, CYP7B1, GBA1, CETN1, MTNR1A, MPPE1, PRKG2, RELA, RB1CC1, TOM1L1, NLGN1, CEBPB, MED18, H3C7, CFAP95, FLNA, POU4F3, PLXNA2, VCP, NOD1, PRKCD, HMBOX1, HES6, IL31RA, STMN2, FZD9, MAPRE2, PITPNM2, EXOC4, GATA1, OR2T27, NDN, GNA12, DEFB106A, EMP2, RNASEH2B, MUL1, HACD3, MDM2, KCNH8, CSRNP1, RLN2, LHCGR, SRRM2, PAX5, CCDC66, SULF2, RUBCN, USP7, MRPL55, INPP5B, OR51B4, S100A9, NPTX1, PCSK5, SLC1A6, CLCNKA, EIF2B3, KIF20B, DNAH12, RBM4, MORF4L1, COL16A1, TERB2, F2R, HPS4, MKKS, HAMP, GRIK3, CHRNB2, FOXP1, GJC2, ELAVL4, KCND2, FAM110C, TRIM43, MARCHF9, HNRNPUL1, CXXC1, TLE3, CXCL10, IFRD1, LDLRAP1, PROX1, EXPH5, UCHL1, TMOD4, CLIP3, SUFU, CCL3, NLRP12, PYCARD, STK4, RAB7A, GCG, PYCR1, IFT52, NGEF, CDK5R1, FOXK2, SOCS5, TSC1, KEL, RGCC, IL10, ECE1, RP1, KCNQ1, PARP1, RECQL4, SNF8, TREM1, DCT, SOCS6, FBXL18, GOLGA8Q, CSPG5, MYO3A, IL12B, FGG, PPP3CB, LILRB1, PRDM16, CATSPERQ, ETNK2, HELT, SEC61A2, OR4Q2, FUT7, RAB13, PPP2CB, RNF208, NRAP, HOXA9, HAPLN4, NKX2-8, KIF11, EFL1, OR52N2, TPR, DCDC2, GRIA1, PPP1R16A, DYNC1LI1, EIF2AK3, PTPDC1, CIB1, NUP88, CENPE, CLEC7A, ZNF541, TAGAP, CLU, UBE2D3, CNGB1, RAPGEF4, CIBAR1, PLPPR4, KAT2B, ZNF491, TLR4, FIS1, NPC1, SDHA, PDGFB, EPB41L5, SNCA, GRIN1, MAP3K5, KCNF1, TRIM28, RAB33B, FSCN1, KIF15, YES1, MIP, RASGRP1, DEFA3, JKAMP, IL36B, IDO1, GNPTG, TFPI, IQGAP1, MDK, CCT8L2, EMILIN2, CHMP4B, OSTM1, RPS16, TOMM7, MYL6, TREX1, OPA1, PCDH8, LDHB, KCNJ13, TCF21, GRIA3, JAK2, OSR2, ELANE, EOMES, DMRT3, STAT5B, SYT7, CREB3L4, DNAJC3, SMOC1, UPB1, LYN, STX4, FURIN, SOX1, KDM6B, TUBA1B, PSD, MAP2, TGFBR2, NLRP6, ESPN, LPAR3, CDK5RAP2, TBC1D21, KDM5B, ROBO2, TERF1, TMEM161A, THRA, PKD2, CYP1A1, PIP5K1C, UBE2V1, LARGE1, PTAFR, GRM1, SRGAP2, IRS2, CIAO1, MAPK15, FBXW11, SUMO1, STAT5A, IFNA1, KCTD13, CPEB2, VEPH1, NBN, CFAP20, MAFB, MIF, HIF1AN, PUS1, RAB6A, SRC, NFRKB, GAP43, FGFR2, RASAL3, PFKFB2, NAF1, CYFIP2, SCN5A, MLYCD, PFN2, SCNN1G, FGFBP1, NDP, ATP5PD, SERPINF2, CSPP1, FLCN, IHH, FLNB, TESPA1, VPS35L, GLP2R, CYB5D2, FDXR, GAB3, CHST13, MMP3, GET4, PORCN, DDR2, EIF2B4, ZDHHC22, NME6, HPF1, RHOV, CDK11B, CIB2, FOXD1, WNT9B, EPB42, KCNU1, DET1, TNIP2, EPHB1, DNAJC13, MAPK9, ECT2, MAP2K4, DIPK1B, GCLC, MBP, SLCO6A1, SUCLG1, INPP4B, RAE1, STXBP1, RHOC, TMED7, SLC26A6, GCLM, NDE1, IPO11, MYOCD, SLC1A1, IL13, PPP1R1B, SHTN1, RABEP1, CMTM3, CD40, NF1, RPS6KB2, RING1, SYBU, PAX2, HIF1A, HAUS1, RRN3, PDE12, DALRD3, SPEF1, COMP, CHRNA7, SLC11A1, SMPD3, LGI1, FPR3, STIMATE, F8, TAFA3, MYH14, CPT1A, EPHA3, TMED10, GPR171, GTF2H5, NDUFB4, P2RY6, DKK2, NFKBIZ, HLA-E, SREBF1, CX3CL1, TAF1, RPLP0, PNPLA2, WHRN, SUPT6H, DVL2, PCSK6, POMC, THADA, PLK3, CDH5, RHOBTB1, SYNJ1, NOTCH1, KCNH6, CD2, IREB2, FANCE, DSCAM, TAB3, FMOD, NLGN3, NINJ1, PARP10, KHDRBS1, METTL2B, CUL3, IL11, PML, SDC4, CERCAM, WASHC5, KIFAP3, ZFPM2, CAMK1, GALR2, GIGYF2, HOXD4, ZNF219, LATS2, CRHR1, GRK5, EPHA4, NEO1, CHN1, NCAPG, TMSB4X, SEMA6A, EEF2, MED30, GREM2, FNTA, NOD2, GCNT2, TGFBRAP1, OR52B2, STK38L, UBE2J2, KIF2A, EFNA1, NRIP1, ITGA2, SYCN, TBC1D8, LIN7C, TSPY8, CRKL, STXBP4, CHKA, CD27, SLC3A1, TMEM258, INF2, FERMT2, KAT5, SLC25A31, DEK, VAC14, SEC16A, REXO4, NANOGP8, PRKN, GRHL2, IKBKE, CEP135, HOMER2, DCSTAMP, CNGA4, RGS8, TNFRSF4, LZTFL1, FGF7, TGFB1, GCH1, KLF4, PRDX4, KIF5A, GET1, SEC61A1, RPS27, OSBP2, DMPK, E2F5, ZEB2, SIRT1, CTF1, CLIC3, NUSAP1, PRXL2B, MEF2C, GJB2, SYNGAP1, TP53, PMVK, LSM14A, MT3

Column: peerj-13-20467-s006.xlsx-c5_go_v2023_2_Hs_symbols-Unnamed_287
Genes (611): CSNK2A2, SORL1, SAMD4B, LILRB2, PLA2G10, UVRAG, ESR2, CITED1, CLGN, EPC1, LIPA, PACRG, HELZ, MMUT, STAT5B, PPP1R8, TYRO3, RIF1, WNT1, IL12RB1, CX3CR1, SLC8A3, FANCC, NCAPG2, TRAF3IP2, MGARP, INPP5A, RABGEF1, EPHA1, PRSS41, PPP1R10, TOM1L2, HSD11B1, CRNN, CERS4, HLA-F, CD24, SRRM4, SCARA3, TOMM7, TBC1D30, SYNJ1, NODAL, DDAH1, TCF7L2, CHUK, DNAJC30, NINJ1, TRIM31, SMAD5, SEMG1, KHSRP, CIBAR1, SUMO1, FOXH1, SYT10, CETN2, G6PC1, HOXB3, MAP2K1, RRP7A, NLRP7, MED4, TNKS, SCT, GAS2L2, PLA2G1B, MCOLN2, TMCC1, NHEJ1, NRG1, NRAP, H4C15, NPRL2, MAPK3, RPS13, PML, GPHN, MYL6B, KCNE5, KCNG1, TAF1, MAN2A1, JAK3, ZBTB7A, FBXL19, IPO13, SVIP, SOCS7, JUNB, MTNR1B, GPR37L1, FURIN, RUBCNL, FLNA, NPRL3, GPR108, TCIRG1, CLMN, IVL, GET3, ZNF580, RFXAP, TMEM98, DKK3, HSPD1, PAX6, H2AX, SDHAF2, EXOC5, CPT1B, CFDP1, PPP2R5C, HRAS, DNAAF11, FGR, LACRT, DCDC2B, SYBU, RBM4, PPARA, POU4F2, JMY, DAO, MTIF3, SUPT5H, MPC1, CSRNP2, RNASEL, GLCE, CYP4B1, DNAH14, SMOC2, PPP1R16B, GNA13, ATP5PF, DNAJC3, GDNF, STK26, CDK5R2, NKX6-1, GRIK4, EFNA1, RPS17, HTR2B, TLK1, ST18, TEX11, IL12A, FANCF, EFNA5, NONO, ISCA1, KIF5B, INHBA, EVPL, TBC1D8B, TBCB, PRKDC, KCNJ14, RPA2, PIK3CG, CTSG, MT-ND2, XRCC5, FBXW5, GNE, LGALS3, PTPMT1, DNM1L, KCTD21, UROC1, CNR1, ILK, OSTF1, CLCNKB, MTTP, VPS51, HAVCR2, PLXNA3, CIB1, KCNIP2, XCL1, SYP, SUCLG2, DYNC1LI2, CRLF1, FITM1, GCK, FPR2, PDGFRA, NFATC2, CTBP1, MMP9, PI4K2A, PLA2G3, PARP14, UNC13B, PGM3, KCND3, CPEB3, PYDC1, MYOD1, MAP2K4, INPP5D, MAPT, NPM1, CUL4A, MYH14, TOR3A, SLC3A2, IFI16, SLC17A8, DLD, PPM1A, HILPDA, NUMA1, TAFA2, CNTNAP1, IFT57, RICTOR, VPS16, GRK2, RCC2, DYNC1LI1, GNAI1, STK11, P4HTM, LDHC, RNLS, PARP9, PACSIN3, NCAPD2, NEU3, CD28, SCN7A, FFAR4, HAX1, MEGF9, GATA2, CIDEA, ROM1, MAPK15, MAPRE3, EIF2B4, HAUS2, SKP1, TCEA1, HMG20B, PPARD, GJA1, PKN2, TMC6, PIK3CA, DUOX1, IFNA10, PITPNM3, TMEM14C, NR1H4, OR51B5, PEX19, IST1, QARS1, FBXW7, OR4Q3, SOX10, NUDT3, TRIM11, GRM4, KLF13, PSAT1, ZNF675, VWC2, CTF1, NLRP2B, DNAI2, CNN2, IL4, CFAP206, PROM1, SLC1A7, PCDHB13, OR2T29, PNLIP, CATSPERH, DEFB106B, TGFBI, TFRC, EIF4H, ZNF516, CRYZL2P-SEC16B, RACK1, EFEMP2, DVL3, RGS14, GRIA1, NFATC4, SUMO4, INPP5K, CEP43, TERF2, PTPN11, H3C8, PTPRC, DEFA4, FAM161A, CYFIP1, LYN, NUP93, ROCK2, NDUFB5, KIF2C, DHX36, HIPK3, MEGF8, CCKBR, TNFSF13, ZNF512B, NUMBL, CCL4, SLC25A32, RTN4, SIRT2, TREM2, GRM5, LTA, SMAD4, NPLOC4, COL1A1, OSBPL10, RPS3, NLGN4X, SNX9, ST3GAL4, TNFSF14, MIA3, KDR, OR52B4, MDK, FXR1, RBM25, CYP24A1, ETS2, NOD2, PNPLA3, PRMT1, HES1, PKHD1, SERPING1, USP9X, NDP, RNF212, KRT1, RANBP17, MAP2K7, CMTM3, CHST14, ZDHHC23, VAMP4, PCSK9, RAB7B, STING1, PRKD1, RBM24, MYO19, NAT10, STAB1, VPS35, RABEP2, SLC30A1, CHN2, GRIA4, ST14, GCLC, STAT3, KIF16B, UBE2J2, GLRX3, RFTN1, GRIN2A, CHORDC1, CR1, KISS1, DDR1, CNGB1, EZR, SERPINB9, GABPA, PSD2, FSTL1, PCSK1, SNRNP70, TOMM70, MALT1, EFNA2, HTT, MATR3, CEP290, THBS1, M1AP, PCID2, IRF1, ECPAS, PLAUR, HOXA1, CDK5RAP3, ELF3, NDEL1, KIT, UBE2L3, SRD5A2, GRIN2C, FABP5, SRF, CDO1, ECE1, CIAO2A, CEBPG, SLC26A4, PENK, EDN1, GTSE1, GPLD1, HES7, FLNC, PEX2, THY1, PUS10, SLC40A1, ETV2, IRX3, CNIH2, CYP1B1, MRPL57, RAB31, SLC8B1, ODAM, CXCL11, ITGA8, CTNNB1, RREB1, STN1, KAT2A, GBA1, PLCB2, TRIM43B, NUP62, E2F6, TMEM59, MIF, SEC23A, SLC9D1, FHL5, EGFR, FLRT3, EPPK1, TACSTD2, IL7, MYO1C, EXOC7, GJB4, ENPP3, LNPEP, FYN, EPB41L5, TSR1, WASL, RHEBL1, ITGAV, MAPRE1, MT-ATP6, METTL3, DHX29, STMN1, LGR6, SOX15, MKKS, TMED9, RHOBTB2, PRF1, ZFX, EDNRB, EIF2B5, KATNB1, DIPK1C, UNC5A, DHFR, NDUFA1, DCTN1, MED21, ELANE, CD44, GLI1, CLIC4, PPARGC1B, NKX2-5, TLE4, KLHL18, TUBB, OR52N4, HOXD9, FOXF1, EPN1, TMEM132A, PFN3, ELK1, EHD1, CHAMP1, MRPS9, KDM5B, CDK12, KAT5, FOXP3, ETF1, GFUS, HACD4, CAMK1D, RC3H1, FOXO3, IL1A, LAG3, DFFA, SLC26A7, SYT8, RNH1, GFI1, GARS1, TGFB2, CD19, EEFSEC, KCNIP1, KCNV1, EPHA10, COPS7A, UCHL1, ELAVL1, PRKACA, PGR, GCLM, UFL1, TARBP2, TTC5, TMEM238L, SYNJ2, KIF13A, PTGER1, F2RL1, KAT8, SEMA6B, OXSM, FOXC1, MBL2, NBN, RIT1, COBL, MYO3B, SPEF2, MAPKAPK2, RAB8B, SLC24A4, PITX3, IGF1R, FGFBP3, TPH1, FGF8, NLGN1, JUN, CYTL1, GRPEL2, RASGRP1, GCSH, NR2F2, MRGPRF, SYK, LRP12, TGFB1, LAX1, GCM2, MPHOSPH8, DBH, NSD1, RPS6KC1, LLGL1, SEC24A, FBXL2, PLXNA4, STK3, CHKB, MKS1, MECP2, ZNF521, LATS1, SELENOK, EPHB2, RHPN1, FBXO11, SHROOM2, CDC14B, TRIM10, PFKL, FMO1, F2RL3, ITGB3, TMEM131L, HOXB1, SLC25A12, TSPY9, ZSCAN21, PSEN1, FOXL1, GOLGA8R

Column: peerj-13-20467-s006.xlsx-c5_go_v2023_2_Hs_symbols-Unnamed_288
Genes (603): GRID2, SPAG9, UNC5CL, RAD50, DDIT3, MEF2A, PARP15, MT-ATP8, KCNJ12, HELZ2, MAP3K10, ERBIN, CIB2, PSPH, TYMS, KIF5C, TGFB2, EXOC6, PCK2, TRIM34, EFTUD2, FLT4, ETV2, GSK3A, PTCHD1, LITAF, GCLM, NCAPH, PNPLA2, HESX1, PKN3, HNRNPA2B1, CIAO2B, KCNG2, HCLS1, CGREF1, INPP5B, MLLT3, FBXO9, RPL26, GDF2, CRTC1, REEP1, RIT2, KIF3B, NRCAM, PI4K2B, IFNA13, VPS18, PLA2G15, LTBP4, CFAP221, NUP98, GRIN2D, INPPL1, ELK3, CXCL9, CAMK1G, PSD3, GCN1, CLN3, SRD5A3, CSRNP3, GATA3, KAT2A, GML, ODF2, CYP27A1, PLAG1, ATP5PO, MAIP1, FOXP1, GPR4, CDK13, TOPBP1, RBP4, TRMT10B, SPAG5, TBC1D10C, EFNA1, SYNJ1, SVIP, ETV3, ITGB4, NLGN4Y, PLXNA4, SIRT6, UBE2L5, CDC50A, DKK4, HS3ST6, MMP14, OSTN, TLK2, KLF7, PDIA2, DYNLT1, GC, HOXB13, KCNJ15, CUL4B, PNPLA4, TMOD3, NDUFB9, DDHD1, EPN2, PFKM, PDE4B, EEA1, CST7, NDUFB6, DAB2, ITGA2, FBXL2, ZNF830, MFAP2, PGF, GFRA1, DUOX2, DARS1, LRP5, LGI1, NLRP3, EZR, DPP4, FGFR2, FGFR1, RABGAP1L, HAP1, SCGB1A1, TAF15, SLC26A8, DLG1, NCOA1, KLHDC10, TRIM28, ISCA2, GNPDA1, PROM2, FOXJ1, UNC13C, CERS5, TANC1, DNAJC5, RUFY3, NGDN, MED12, KRAS, CSF1, COL3A1, NLRC3, MINK1, HLA-G, FZD1, OR2T3, IL13, CHMP4C, NLGN2, ESRRA, PTPN22, SEMA6C, TESC, RHOA, HSD17B10, CHD3, RTN4R, DHX30, NLRP8, RIPK2, RPS6KL1, PLXNC1, TMSB4X, NOP53, HMGA2, TNNT1, CLIC5, EHD3, TOR4A, QARS1, PRAME, SMPD3, SYT9, DFFB, SLC24A1, TENT2, PPP2CA, ITGAX, SLC18A2, EDNRA, TSC1, RNH1, HOXB8, DISP3, CISD1, KIF14, STK4, NCAPD3, PPP1R17, KCNE1, TAL1, SYT11, MYL7, OR51B6, LLGL2, KIF20B, MT-ND3, PANX1, MBLAC1, MAPT, NBN, TEX12, MAGI1, RING1, NUP62, FBXW7, TNRC18, SLC9A9, INPP5E, RC3H1, H2AC25, COL1A2, CISH, EPOR, FXR1, DNAH17, CD36, METRN, TBC1D24, TMED10, ENTPD2, SCUBE1, PEX5, NUCKS1, CD2AP, FXN, VARS1, TCHP, OBSL1, TGM2, VPS52, HSD17B1, OR4S1, UBE2L3, IL4I1, LONP1, ZDHHC3, CEACAM1, MORC2, F3, SERPINI1, PIK3R5, PLA1A, OR52B6, NPTN, NLGN3, KLHL22, SLC9A1, PDCD4, CYFIP2, KCNQ3, GAST, VEGFA, SLC25A12, HYDIN, CMTM5, SFTPD, NRBF2, LHCGR, CD248, ST14, MPO, PAX8, RAB8A, XCL2, MCAM, CLDN17, KCTD17, TMEM176A, FHOD1, SDHAF4, E2F7, NUDT5, CD47, GNAI2, DHFR, VMA12, UFC1, NPRL3, CEP295, VCP, FGA, PDE2A, NEFH, MAPK3, SEMG2, IL12B, EFNA3, DEFB107A, VWC2L, HAUS3, HES2, STK39, MYOC, SLC35D4, EGLN3, MRPL58, TYRO3, SYN1, KBTBD6, ELAVL4, PALLD, LHX1, ELAPOR2, SYT5, CNR2, ZNF529, OBSCN, LTF, SIRT4, PAICS, STAT6, MDK, SCIMP, MAP2K2, H3Y1, PUS3, TBC1D9, GLE1, G6PD, CHST15, FST, KIT, TCOF1, SEC24B, EPCAM, CTC1, MAEL, SLIT2, SMAD7, CETN3, MARCHF7, LIN28A, DDR2, MAPK1, HOXB4, IFI35, PVR, DNAAF4, SLC18A1, KAT2B, DICER1, DCDC2C, MED27, CDX2, MATR3, GPNMB, ZEB1, RC3H2, PPARG, SYT7, PLCB3, SUFU, NR4A3, TMF1, RHPN2, RBM26, CTTN, NR1H2, MAPK8IP1, PABPC4, TMTC1, PHLDA1, SLC7A5, FUT7, PPHLN1, VPS4B, NOTCH1, GRIN2B, DYNC2I1, RASAL1, STAT5B, PRKN, ROCK1, MED6, ITGA3, NEUROG1, H2BC1, TAB1, CNGB3, SOX11, CCL5, NPPB, TBC1D32, FANCD2, CSGALNACT1, GNA15, NRG3, NRG1, GET4, CPT1C, TNFSF4, GHRH, TXNIP, TNF, TWIST1, PHB2, TRPC1, CRYZL2P-SEC16B, SPEM1, IMPG1, STAB2, FKBP1A, GART, ITM2C, COPS7B, NDC80, CUL3, TRIM11, GGPS1, GLI2, GRIK5, IPO4, NAIF1, HTR2C, HK1, GLRX5, NDUFA10, FITM2, HCK, SPDYA, CHRNA4, GMCL2, SLC43A1, CYP4F11, TUT1, DYRK1B, TAMALIN, GPHRA, LAMP1, FAF2, MYOM1, KIF17, PLEC, SACK1D, RTN1, CITED1, MUSK, CXCL10, FXR2, OSBPL11, CNTNAP2, CCL1, RSPO3, TSR2, KRT6A, RIGI, CELA1, FOXC2, HTRA2, IRF2BP2, SUPT6H, FYN, TP53, FANCG, TBC1D7, METTL4, SAP18, DNM2, EIF2S1, STING1, PIK3R6, TEK, ZNF207, SULT1A1, GNPTAB, FBXO17, PRKG1, RHOD, MPC1L, CPEB4, KCTD6, RRAS, CNIH3, EIF2B5, GRK1, CEP85, PFN4, NUSAP1, FOXA2, GGT1, FMO2, PLA2G7, EPHB3, EFNB2, GOLGA8S, CHP1, RORB, GRXCR2, SUV39H1, FOXL2, MTOR, MSTN, CDC20, TMBIM6, ROCK2, PROX1, MAP2K6, HSP90AA1, KRTCAP2, PRKCD, SLK, FEM1B, SERPINC1, EXD1, SLC25A13, LATS2, WNT11, PIP5K1A, RPS19, DNM1L, IMMT, PPP2R3C, PSPC1, EXOC8, GAS6, CTSH, GJB6, PPM1B, GRK3, PNKP, IGF2BP1, KITLG, TERF2IP, INHBB, RAP1A, KCNF1, GGA3, PTPN1, KISS1, SRSF1, TRIM44, GRM5, EIF5A2, UNC5B, SLC25A38, RNF212B, MKS1, ZFYVE27, TRIM13, F2, EFL1, RNF8, DEFA5, PPP1R13B, PLA2G3, TLE5, KCNIP2, RACK1, MRS2, RUNX1, VPS72, EGF, FOXH1, OR52N5, CDK6, SAMD8, CNTF, MBD1, CITED2, H4C16, NIPBL, STYXL1, NMU, JAG1, INSR, PPARA, THBS1, CNOT4, PSG9, FMN1, MRGPRG, SLC26A6, EPHA2, PDE3A, PTGER2, SCN8A, KCNV2, NFATC3, ZW10, LIPA, LCP2, SNX12, ITGB1, HAO1, PHB1, CTSA, CLDN1, SLC24A5, MTPN, RPS14, TGFB1, NUPR1, RAC2

Column: peerj-13-20467-s006.xlsx-c5_go_v2023_2_Hs_symbols-Unnamed_289
Genes (599): PIK3R6, PDLIM4, FLOT1, ROCK1, WFIKKN1, PPFIA1, METTL5, CHUK, FBXO2, SLC27A4, OR4S2, GPHRB, LRRC7, PTK2, ITGB5, CKS2, HS6ST1, TYMS, ZNF536, SENP1, LRGUK, ITGA3, CHST2, DAB1, OBSL1, FAM170B, FOXP3, GRIK1, STX2, PYCARD, SYT4, CNKSR2, UBB, VPS26B, KMT2E, FMR1, GNPDA2, TNFSF13, NF1, ROCK2, CISD2, KCNG1, DYNLT3, UFL1, NGF, SLC24A2, H3-3A, DEFA6, TRDN, SUB1, CXCL12, RAP1B, LEP, TEX14, G6PD, NSF, GPD2, EIF1, SMOC2, NALCN, H2AX, UCP2, NUTF2, NPR1, GRIN3A, CFAP20, HNRNPU, COPS8, NMUR1, PDPK1, RAD9A, REEP2, CHL1, PLAGL1, MACF1, THY1, NDFIP1, CTCF, RMI2, INS, RAET1E, CUL5, GNA12, RGS2, MAN1A1, TIAM1, GRIN1, HDAC2, GATA1, GLI2, PFN2, TGFB3, CTDSPL2, PANK1, SPAST, PLK1, RSKR, IREB2, STAM2, MTPN, SPINK1, RREB1, SREBF1, IL13, DHX34, PLXNA1, ERCC1, STMP1, LHFPL4, DKKL1, GPR15, CYB5A, F2R, ELANE, SLC25A23, PNPLA4, LHX2, CFAP100, CIT, CYP4F12, TBX18, FBXL20, FZD5, FGB, ELL3, LAMB1, MAP3K11, OR51D1, MATCAP1, SLPI, HFM1, RABGEF1, GSK3A, CLDN18, COPS2, GEMIN5, YARS1, SEMA6D, PGR, SCGB1A1, EGR1, DEFB107B, TAF9, EMILIN1, FANCG, WDPCP, ELF4, CTC1, DNAH11, NUDT7, MFSD2A, NDUFA11, NFATC4, LY86, SDHB, NEFL, SYN2, ELK4, KLHL25, ELMOD3, CNTNAP4, PBX1, OBSCN, OGT, MPC2, KRT18, GGT5, FMN2, TRIM38, STRN, RAF1, RNF31, RCN3, SYTL4, HSP90AB1, UBE2L6, SRC, TNFRSF11A, IL17F, TNF, SZT2, PLK4, GRK4, NLRC4, FGD1, MFAP4, UBA52, RALA, CPLX1, LIME1, PTEN, PLCD1, PTGDS, GLIS2, FBXW8, PLA2G10, IFI27, PLCB1, CSF3R, TNFAIP3, CEBPA, DLG1, GADD45GIP1, FANCI, MR1, STXBP4, CNNM1, DPP10, ESAM, KCNJ16, TMEM176B, CNTN2, FOXJ2, TBXA2R, GNAQ, MRGPRX1, CEP41, NCAPH2, INPP5J, TRIM45, NBR1, E2F8, CLDN4, KIF6, TEAD2, NPAS2, PDE4B, HES3, MEFV, WAS, RPS18, KLK6, GGCX, SCN9A, GCA, HLA-A, CCN3, CCL11, TIGIT, SLC7A8, SMAD6, PEX5L, KIT, KCNE2, ZNF335, CIITA, MRPL9, KCNIP3, SPEM3, SWI5, MFAP3, FMO3, RTN3, VPS72, RNF213, GATA6, RAPGEF4, TP53BP1, CTSC, RPA1, PHB2, CDK14, TBC1D9B, DHX37, DOCK7, SLC43A2, HSF1, MT-ND4, NENF, KDM4A, CD27, PPP1R1A, F7, NCAPG, HAUS4, PSMC3, NRP1, CRTC2, CLN5, FXR2, PPM1N, WNT16, GHRHR, INPP5K, EGFR, PTPN11, OASL, RP1, FAM110A, CERK, POLA1, RHOG, GPR55, GRK2, TRIM29, USP44, CLIC6, DIP2B, NDUFA1, TRPC3, EGF, FOXM1, UCK1, INSRR, CMTM7, LAMTOR3, KCNJ2, NR1H3, PDE4D, IPO5, FOXK1, KAT5, MLLT3, EVX1, SKAP1, CHD4, ITGB1, GSK3B, DDRGK1, INPP5F, MB, LETM1, PSD4, PHF2, NR1H4, GRIN2C, ITGB3, EIF4EBP2, EFTUD2, CYP27B1, GNAI1, TRMT10C, OR2A4, TCHH, CIB1, ESRRB, GHITM, RIPK1, PDIA3, EGLN1, PPP2R1A, CUL3, PHACTR1, EEF1D, RAB27A, KIF4A, GOLGA8T, EFNA3, MAPK1, GPRC5B, NLRP4, MAPK4, CD300A, OR2T33, FAS, PPL, LDB1, TNFRSF10B, SLC18A2, SOX13, TARDBP, EPHA3, NLGN3, SCAP, MYL9, MED30, ATP6V0C, SEC24C, EFNA4, CHPF, RUNX2, RHOH, SULT1A2, OSBPL1A, MYRIP, MSMO1, PTPN1, PDE4A, KDM1A, DUOXA2, EMC10, TUT4, VPS28, FRMD7, SNX3, PPP2R5B, PARP9, PSEN1, GSDME, SLC25A39, IL4R, ITGB1BP2, TLE6, TMEM127, CX3CL1, LAG3, IL15, KCNG3, OFD1, HLX, HTR3A, CNOT7, NR1H2, TAF1, MAPK8IP2, SIRT5, NEK10, CAMK2A, TRIM15, SYK, HEY1, ZP3, HOXB8, FARP1, MT-ATP6, HSD17B4, PLXND1, SRSF10, UBL4A, TGFBR2, HMGCL, NAV3, GGNBP2, FGR, HOXD10, LAT, VARS2, RPS21, WNT5A, IFIH1, STAT3, DAB2IP, TIFAB, P2RX7, LONP2, LACRT, NRG3, TEX11, JAM3, PTGER4, KIF18B, PIKFYVE, MT-ND1, IGSF9, EXOSC2, GGT1, DDHD2, DLG2, TMED2, HNRNPM, MEF2C, SERPIND1, LMO3, CNTFR, SMAD3, USP10, EPHA7, PLA2G1B, VDAC1, PRKCQ, DARS2, DNAH2, OLIG2, MBTD1, CSF1R, RAB9A, OR52D1, NSFL1C, ENTPD7, PANX1, CITED2, MC3R, PCM1, DCP1A, MALT1, MAP3K7, HYLS1, H4C2, SELP, TSR3, MRNIP, OR52P1, SOX9, PLA2G2A, CDK7, TNK2, NMU, ETV3L, KIF18A, SYT1, IRF4, E2F2, DSCAML1, ROR1, SECISBP2, DDX3X, JAG2, PPARG, RTCB, LRP5, PPM1F, CDC25A, GAMT, TGFB1, PIP5K1C, WLS, TNNT2, RC3H2, SND1, TP53, CHMP5, SYNJ2, RUFY3, GFER, NOVA2, TPR, TOR1A, SMO, SH2D2A, CDC50B, RPS27L, SEC14L1, TMTC2, IMPG2, EPOR, NMNAT2, PLXNB1, PNPLA5, GCG, FCER1G, HOXB3, DNASE1, MAPK3, TGM2, EXOSC10, PRKRA, MMP12, EXOC6B, DHX33, NDUFB7, S100A9, PPP3CA, HAS1, PRAMEF6, MBP, FOXO1, GNL3, CPT2, NHERF1, TH, FYB1, ZEB2, PAF1, STARD13, TRIM21, GNB1, HDAC1, FIGLA, VPS54, FGFR2, NLRP9, IFNA14, MTRF1, DYNC2I2, RND1, PRM1, CD63, TBX6, RBM27, CFAP298, CKS1B, ZDHHC5, CERS6, GLI3, EPN3, KIF26B, MBNL1, CSGALNACT2, SLC25A13, QARS1, CEACAM1, MTOR, SMPX, MAJIN, NONO, KBTBD7, TAB2, RUNX3, FLII, FYN, KCTD9, SLC26A9, RASGRP2, MARK1, COL2A1, H3Y2, NRBP2, MEF2A, TMCO1

Column: peerj-13-20467-s006.xlsx-c5_go_v2023_2_Hs_symbols-Unnamed_290
Genes (599): CHST3, NADK, HP, ZNF365, CTCF, USP20, GHRL, UCK2, FOXN1, PCNT, FSCN1, PICK1, CTH, SNX33, SVIL, FNBP1, TAF1, SERBP1, RNF113A, MINK1, CYP27C1, DBI, HSPA1A, E2F7, KIF7, RBM28, DEFB104A, RAF1, PHB2, RABEPK, SLC24A3, PRNP, GRIN2A, KIF20A, KCNE2, FANCL, OPHN1, GSTP1, MARK2, CLIC1, SAXO1, GLMN, PLA2G15, HTR3B, MT-ND4L, UBE2N, LRRK2, HOXB4, FRAT1, DYNC2LI1, NUDT8, NLRX1, LY96, PRAMEF9, EIF1AD, MDM2, TMEM131L, NEK11, DLC1, ITPR1, MSGN1, CLEC16A, NLRP6, RPTOR, SREBF2, PPFIBP1, MTLN, GABRB1, SERPINB3, PANK2, SMAD4, CEBPB, IL16, TCF21, GPSM1, TRIM22, WDR11, CPEB3, GNAS, SULT1A3, TYRO3, FABP4, PTGFR, CEP55, FEM1A, KRT13, SEC24D, GPR68, SPACA7, CLTA, SYAP1, EIF6, IFNB1, TCP11, INSR, SVBP, E2F1, PTPN11, CAMK2B, HNRNPU, URB1, KCNG4, GGNBP2, RRAS, RPS19, CUL7, CSPG5, VTN, OR4X1, PSEN2, DGAT1, GPER1, GAP43, GLI3, CKAP2, MAK, PAM16, PRM2, CINP, NPLOC4, TRIM5, TNFSF18, OPRM1, PADI2, NCAPG2, NTF3, IHH, RICTOR, KITLG, CERT1, CISD3, GSKIP, MT-ATP8, NMUR2, EXOC4, MCOLN1, CCL13, ISCU, NGFR, TMEM179B, INSIG1, ROCK2, IL15, NDUFA10, RTF1, SEMA7A, MMP14, PDE4B, PAFAH1B1, CLN6, PON1, DISC1, MYLK, KDR, STX4, PARVA, JAG1, KCNIP4, ROR2, FIS1, GRIN2D, GCGR, TRIM21, FAM110C, TFAP2B, ENG, DACT1, FZD1, INHBE, INPP5J, STIL, HOXC8, TSPAN14, OIP5, RYK, TIMP1, DDX56, FCGR1A, PRDM1, CLDN3, TAF11, EREG, STRN3, CLNS1A, PLA2G2A, CDK8, NSL1, EGLN2, PPP1CA, GRK3, ELSPBP1, RPS3, EPRS1, OR2T34, CX3CR1, NOG, NEK10, IFNA16, ETV4, MBD1, REST, SRCIN1, CYBA, NDC1, GREM1, THY1, EN1, PRCP, LARS1, GATA2, HSD17B2, WNT3A, LRRC8A, LAT2, COL3A1, PEX7, LEPR, COL2A1, ELF1, XDH, CHMP6, PRAP1, TNF, LPAR1, ENKD1, SART1, EFNA5, MRGPRX2, VPS28, GRIK2, KLF4, CXCL9, CCR1, NFE2, NOP53, LDB2, CDK15, TACO1, TMEM178A, SLC25A25, H4C1, CKS2, IL5, RNF214, ZBTB16, TRPC4, NR4A1, SECISBP2, ZFHX3, CRTC3, RANGAP1, RAET1E, SERPINA1, RHOJ, LPA, HDAC2, MYADM, MAP3K8, GNL3L, NFE2L2, VTI1A, SPI1, NALCN, HLTF, FIZ1, TNFRSF1A, MS4A1, ZNF550, KCNG2, GNPNAT1, ZNF675, RPA2, CFAP410, DAXX, TAB3, TGFB2, NPR2, FYB2, UBASH3B, CHRD, PTGES, DCP1B, GFI1, DDR2, MYO1C, PPP3CA, DNAH3, JAG2, IRF7, SPINK1, TERT, EIF2S3, SLC28A1, CPLX2, KAT2B, GDAP2, DOK7, PRKCZ, OBSL1, SMAD7, GRIN3B, PYDC1, TACR1, SERPINE1, TLE7, PDE4D, EGR1, CSF2, RAET1G, MAPKAPK2, TBC1D7, DAB2, DSG2, MAPK6, TMF1, NLRC5, GCDH, PI4K2A, CFAP157, EGFR, FOXK2, PLK2, OR52R1, EXOSC3, TKFC, EEF2K, CNKSR3, CHEK1, RSU1, REEP3, IL1RAPL1, EIF2AK3, OSBPL2, TNFSF11, ATP6V1A, PNPLA6, CLDN11, MIF, GNG2, LBH, TNKS, FBXO21, PILRB, NCK1, EHBP1, GIGYF2, EAF1, MAP3K20, TP53BP1, CISH, KDELR1, GSG1L, NLGN4X, MAPK15, TGFB1, CD274, SFPQ, EXOC7, IL18, WFIKKN2, PIP4P1, MAPK8IP3, TMEM250, MEF2D, CPTP, SPINK5, KNL1, WDR48, GSK3B, SNX1, MRPS10, SPAG11A, PBX2, NFKB1, MBNL2, GAL3ST1, RTN4, TMEM161A, TUT7, KIF4B, TNNT3, PTPRS, CORO1A, H4C3, GDF11, PTGIR, TLR9, NFIB, CMTM8, TH, ITGA4, HAS2, NSFL1C, RACK1, OR52E1, SLC25A4, RFPL1, HDAC10, EXOSC2, SDHC, ZDHHC7, HMGCLL1, RB1, FARP2, PPP2R5D, OAS1, PAWR, PDPN, NIPBL, HOXD9, CIB1, KAT6A, PPP1R1B, FGFR3, TBCK, LRRC26, HSP90AA1, OSR1, SLC30A7, TOR1AIP1, MTRF1L, TBC1D20, SH3RF1, H3-3B, INSL3, METTL6, TYRP1, COL13A1, CD74, TMED9, CEACAM4, LHX3, NDUFA12, CTDSP1, CHPF2, DPP6, SYNGR1, DUSP1, CDH17, PDGFB, LAMC2, UBL4B, UBE2Q1, DHX36, UFM1, EPHA7, KDM1A, MAPK1, ERBB2, HES5, SOX2, POC1A, FYN, CNNM2, FMO4, WAS, KEL, IPO7, TRAF2, OR51E1, SLC43A3, HAUS5, DLST, TACC1, PLXNA2, CDC25C, DMPK, HMCES, SCARB1, TRIM40, CNTN4, RIF1, FGF1, TMEM165, SLC25A24, PLAGL2, PLCG1, DHX58, EVL, FRMD4A, SPDYA, PLOD1, NDUFB8, SLC25A18, KIF18B, CERKL, ESRRG, HEY2, SMTN, EFNB2, NEK2, RIPK2, NXF1, GFM1, HLA-B, KCNJ3, FOXP2, KAZN, STON1, ITGB1BP1, SLC1A1, PIK3CA, GPR4, SRSF12, HSPB1, TMTC3, CYP4F2, GNAT1, KRT8, DDR1, SBK1, SLC7A9, RYR1, PKD2, PTPN12, IP6K1, OCA2, CTSG, VASH1, MT-ND2, PORCN, KCNE3, TESPA1, PTBP1, GLDN, TREX1, RAN, RAPSN, MFGE8, GRIN1, NRP1, LSR, CNR1, TRIM48, MAD2L2, PHPT1, SAXO6, EPHB3, NLGN1, MMP21, RAP1A, GNAI2, IFI27L2, THBS1, RIDA, LEP, PLA2G2D, FOLR1, PLXNB2, LIN7A, TNFAIP1, F2RL1, GATA3, EPHA4, EOMES, OGT, QRSL1, NDP, UQCR10, CD36, RP1L1, RPS24, ZAP70, MFAP5, TAFAZZIN, SCNN1A, PTPRK, VAV1, POLB, MED31, DNASE1L1, MAN1A2, FMNL1, TNFRSF13B, WARS1, FZD9, CFL1, DNAH9, TEX15, RND2, FAM3C, TARDBP, MEF2C, GHSR, EMILIN1, PIM2, SIRT6, ICAM1, NR1H3, JMJD6, SPRED1, KCNJ18, TIAM2, WNK1, LAMB2, FZD10, PHLDB2, PLEC, HDAC5

Column: peerj-13-20467-s006.xlsx-c5_go_v2023_2_Hs_symbols-Unnamed_291
Genes (599): CNOT12, CSF3, MRGPRX3, LPL, UBE2S, MAEL, CUL9, PRDX2, SULT1A4, MAPK7, RPE65, NOS1, WARS2, KCNG3, MICA, GNB5, POLD1, WNT1, KATNB1, IRAG1, SLC25A22, RUNX1, MBD2, MAS1, DKK1, FOXN2, TGM2, PARVB, FSCN2, GDI2, CES1, EHF, FGFR4, S100A10, PLSCR1, FGF10, MAX, TOR1AIP2, TNC, LTA4H, DAB2, DAP, LHB, ZNF554, UPF1, GPSM2, EHD4, CGAS, FRAT2, IL17A, PICALM, CLEC4D, ELAVL4, GHSR, IP6K2, KCNE1, UBE3A, P2RX2, GSN, EP300, PRMT7, HERC6, GCH1, TOR1A, WASL, IL1A, MAN1B1, TANK, SDHD, ERBB4, IL6ST, E2F2, CSF1, EXOSC3, MCPH1, MMP2, FMNL2, TNFRSF17, PNPLA7, SLC4A1, NETO1, CAMK2D, FCGR2B, CEMIP, DAB2IP, CRAT, OTP, RTN4, SNTA1, MAPK8, PBX3, MEF2D, VPS29, CKB, CNNM3, PDX1, MYO5A, PDGFB, ZDHHC8, PRKAA1, NCAPH, GHRH, TMEM127, GZMB, GPS2, SLC1A2, CTNS, CXADR, GRIN3A, WNT5A, LEP, JAK2, PIM3, KCNJ1, STXBP3, OSBPL8, REEP4, GFM2, KCNH1, THBS1, TMIGD1, KIF9, MNS1, PSG9, LCK, FANCM, SYNGR2, CNTNAP4, CNR2, IL16, PPARD, OCLN, TMBIM4, TRIM8, DMAC2L, FOLR2, SLC35G1, MT-ND3, LBP, PTGIR, PYDC2, FZD1, GABRB2, FAM161A, NPFF, HTR2B, EIF1AX, MFGE8, INPP5K, HMGB1, SGTA, DBT, CLN8, LHX4, RANBP17, FLCN, GATA3, KCNE4, TNFRSF1B, NLRP1, ROS1, CIT, OFD1, GH1, UBL5, FURIN, CFAP43, CCR2, PIP4P2, PPIA, QTRT1, SPINT1, CLIC2, GBA1, OR52E2, TFRC, DEFB108B, H4C4, MDM4, SPHK1, COMP, PLA2G10, SMOC2, TRPC5, GNAT1, CKAP5, INSRR, EHBP1L1, KIFC1, NDEL1, NLGN4Y, KCNJ2, STAR, CETN2, TGFB2, CHST10, CTDSP2, DDR2, SCNN1B, ESX1, RHOU, VNN1, NEK6, IFNG, NFE2L2, LBX1, FCAMR, OSBPL3, PTPN13, TPR, SIDT2, EPO, NDUFA13, KRT18, PBX1, TACC2, CDC37, OAS3, CDK16, PXN, PBXIP1, PLVAP, CLTB, PTPN2, MACROD1, FNBP1L, COL4A1, WNK2, SRP54, SIRT7, NRXN1, GNRH1, CNNM2, INSIG2, GAS1, PARP1, RAET1G, SHB, GDF2, GRIK3, TICAM1, HOXD8, POC1B, PTX3, TNPO1, GFPT2, PLA2G2C, NHERF1, SPARC, HSP90AA1, DNAJC19, FBLIM1, EVPL, IPO8, TMEM184A, FYN, EXOC8, CPLX3, FZD3, PLA2G2E, RRM1, GIP, TRIM21, CD81, TMT1A, PAGR1, DNAH5, HMGCR, IFI6, GABRA1, NLRX1, KRT17, GIPC1, EME1, ZFP36L1, SBK2, WDR48, DYNLL1, RNF139, OR2T35, FBXO5, ITGB1BP2, DAZAP1, EAF2, TOMM70, URB2, DHX9, CEBPE, MT-ND5, LAPTM5, RAET1L, RAP1GAP, SLC25A41, PPP2CA, KANK1, EXT1, GP1BA, WDR35, P3H4, NOTCH1, FOXL2, GNAT2, DLGAP5, PTCH1, FCAR, UBB, SH2D1A, NCK2, TRIM58, SORL1, FITM2, NPAS2, PDGFRB, NFKB1, ZNRF3, CLNS1A, RAB3GAP1, HSPA8, CIDEA, IFNA17, LRRC38, GPS1, MYO3A, TAF11L10, RPS25, MED6, KEL, IFT122, SERBP1, LYN, NALF1, TBC1D14, VAPA, DUSP10, PCSK1, MYLK3, NRP1, GOLGA2, GPNMB, HACD3, SOX4, CLDN4, TADA3, NIPSNAP1, DCP2, TNFAIP3, PANK3, TAMM41, SCT, RYR2, HOXB5, TBC1D4, MAP4K4, PLXNA3, FBXO22, TMBIM6, SPAG11B, MCOLN2, RAP2A, SERPINA10, SYT17, PRKCH, RBBP7, GNAI1, PPP4R4, EIF2S3B, TIPIN, EGF, CD28, EXOSC5, DNAJA1, PLK3, CD3E, SLC26A5, DRD1, SRSF2, SOD2, KCTD10, DLG1, PLA2G1B, RBM3, PFDN1, MEFV, ITGB3, HTR3C, KIF20B, TEX19, SNX9, EGLN3, S100A14, RFPL2, H4C11, GRM6, HOXA4, CYP4F22, PARP4, MBNL3, GAPDH, RUSC1, DEFB104B, CTHRC1, F2RL2, NDC80, RFX3, CLTC, FBXL3, HLA-DPA1, CTAGE1, ESR1, SPRED2, EPS15, SMTNL1, CHEK1, CHPT1, DEF8, FEM1B, SASH3, STK11, PRKCA, TOMM7, KIF13B, HSP90AB1, NFKBIZ, RBM47, TBL2, TRIM25, CXCR4, RIPK3, P2RY10, HERC2, TGFBR1, MTRFR, HPGDS, SCARB2, TMEM178A, TSPAN15, MSH2, FZD4, TCP11X1, PLCG2, SLC24A4, UCKL1, MAPT, DGAT2, LMCD1, GIT1, PIN1, TMEM64, KIF19, CORO7, GRK4, TMOD1, HAUS6, TMTC4, GRIN2B, KAT2A, NXT1, MNDA, RAC1, RIPK2, ENO1, SH3BP1, ENPP3, ENKUR, CTSH, NPY5R, TOP2A, PRICKLE1, MAP3K3, PTGES2, PKN2, NTN1, PEAR1, RNF215, FOXN4, PLOD2, EPHB1, ATP6V1B1, OLFM2, IL1RAPL1, NMI, WIZ, TCAF1, LRRK2, TGFB1I1, NRG1, CHMP7, CFAP206, VEGFA, HES6, MRPS11, LIN7B, NLGN1, UQCR11, KNTC1, COL4A5, PITX1, SLC30A8, OR52W1, MT-CO1, PLXNB3, HDAC3, TLR2, KCNJ5, FOXP3, RNF34, NDUFB9, MT3, HDAC6, OR51E2, IL6, NEK7, NUPR1, PHOX2B, DUOX1, PRKDC, VTI1B, SNX2, TACR1, TEK, TGFB1, MMP12, KLHL3, CTCFL, TRIM22, FADD, PPFIA2, GRIP1, HEYL, EFHD1, RAP1GDS1, TRAF3IP2, ULK1, JAM2, CDK9, SEC31A, SLC46A1, TREM2, ITGB4, STK3, MKKS, TNFAIP1, RASIP1, CYP2E1, GPX1, KEAP1, RB1, CHMP1A, ETV5, RNH1, RPA4, SERPINE2, PPP1R1C, EPHA5, GRM5, OAT, THNSL2, LGMN, NTRK1, DHX36, STON2, HUS1, RND3, MAPK3, ZNF488, IRF8, HDAC1, UNC13D, ENPP1, NDUFS1, TRIM49, CCL14, NRCAM, FMO5, TNFSF4, CPNE1, PICK1, CHST4, KHDC3L, MEGF8, NAAA, NDUFA11, ELANE, KAT6B, EMILIN2, PRR5L, OR4X2, CNIH4, CYBB, HRAS, TACR2, EFNB1, SPINK2, SLC28A2, E2F8, SYK, GLIPR1L1, SWAP70, DNM1L
